Paper: PMC12382067
Gene lists read by software from the paper's tables and supplementary files (Rummagene). Names were converted to human gene symbols, whatever the organism studied; row order is not kept.

Column: 12864_2025_11936_MOESM4_ESM.xlsx-Table_S11-Table_S11_Module_membership_MM_and_Gene_significance_GS_values_of_genes_in_Module_2_construct_gene_co-expression_modules_for_BSSH
Genes (310): ABR, ACSS1, ACTN1, ACTR3, ADCY7, ADGRE3, ADGRL1, AKAP13, AKR1B1, AMPH, ANLN, AP1S2, ARHGAP10, ARHGAP15, ARHGAP25, ARHGAP39, ARHGAP9, ATP13A2, ATP2A3, ATP6V0A4, ATP8A1, ATP8B2, B3GNT9, BCL11B, BCL2L15, BLVRA, BMP4, C1QA, C5AR1, C5AR2, CA9, CAPG, CBFA2T3, CCDC171, CCND3, CCNG2, CD2, CD200R1L, CD209, CD244, CD247, CD27, CD300H, CD3D, CD3E, CD3G, CD6, CD7, CD74, CD8A, CDC7, CDK5R1, CEP170, CFD, CGAS, CHD3, CHI3L1, CHMP4A, CHST2, CIP2A, CLSPN, CNP, CPM, CPZ, CRLF3, CRTAM, CSRP1, CST7, CXCR1, CYBA, CYBC1, DAPK1, DAPP1, DDAH2, DERL3, DOCK10, DOCK3, DOK3, DPEP2, DTX4, EBF4, EGR3, EHBP1L1, ELF4, ELN, EMILIN2, EOMES, EPB41L1, ESYT1, ETV5, EZR, FABP3, FAIM, FAM111B, FAR1, FAS, FCRL6, FHL3, FLT3, FNBP1, FSCN1, FUT8, FYB1, FYN, G6PD, GCSAM, GFI1, GFPT2, GGT7, GLIPR2, GLS, GNG7, GNPDA1, GPBAR1, GPR174, GPR18, GRAP2, GSTP1, HBB, HDAC9, HECTD2, HMOX1, HS3ST1, HVCN1, ID4, IFI16, IFIT3, IGFBP6, IKZF2, IKZF3, IL32, IMPDH1, INPP5D, ITGAD, ITPR3, KAZALD1, KBTBD8, KCNE4, KIF3C, KLF4, KNL1, LAMP3, LAPTM5, LCK, LCP2, LFNG, LLGL1, LRRC8C, LY9, MACF1, MACIR, MAP1A, MAPRE2, ME2, MEF2C, MEIS1, MSX1, MTHFD2, MUSTN1, MYC, MYL9, MYO9B, NALF2, NBEA, NBEAL2, NCALD, NCF2, NCF4, NIBAN3, NIN, NLRC3, NLRC5, NR4A1, NR4A2, NRM, PAN3, PATZ1, PDE4D, PDGFA, PDLIM3, PELI1, PHACTR1, PHOSPHO1, PLAGL1, PLD3, PLEKHG5, POC1A, POLE2, POU2AF1, PPBP, PPP1R16B, PRDM11, PRDM16, PRDX1, PRKAR2B, PRKCB, PRKCQ, PRR5L, PSTPIP2, PTGDS, PTGER4, PTK2B, PTPN6, PTPRC, PTPRE, RAB29, RAB37, RAB8B, RACGAP1, RAP1GAP2, RASA2, RASGEF1A, RASGRP1, RASGRP4, RBL1, RFLNB, RGS19, RGS9, RHOD, RHOH, RIN3, RINL, RND2, RPS6KA5, RSBN1L, RYR1, S100A12, S100A4, S100A9, S100PBP, SACK1D, SAMD9, SAMHD1, SAMSN1, SELPLG, SEPTIN5, SERPINE2, SH3KBP1, SHISA4, SIGLEC10, SLA2, SLAMF1, SLAMF7, SLC1A5, SLC24A5, SLC25A36, SLC2A6, SLC4A7, SLC66A3, SLC7A6, SMC2, SNN, SNX20, SOBP, SPHK1, SRGAP3, SSUH2, ST6GALNAC4, STING1, STK26, STX11, SYNGAP1, SYNPO, SYT11, SYTL1, SYTL3, TARP, TBC1D1, TBC1D2B, TBX21, TCN1, TG, TGFB1I1, TGM3, THEMIS, TIFA, TIPE2, TLR6, TMEM100, TMEM164, TMEM229B, TNFAIP8, TNFRSF9, TNFSF13, TOX, TOX2, TPM2, TRAF5, TRAT1, TREML2, TRERF1, TRIM36, TRPS1, TSPO, TUB, TUBB1, TXK, VAMP1, VLDLR, WARS1, WDR1, WIPF1, YWHAZ, ZAP70, ZBTB1, ZBTB2, ZNF382, ZNF385A, ZNF467, ZNF500

Column: 12864_2025_11936_MOESM5_ESM.xlsx-Table_S15-Unnamed_1
Genes (116): ABR, ACTN1, ADCY7, AKR1B1, AMPH, ARHGAP10, ARHGAP9, ATP2A3, ATP8A1, BCL11B, BLVRA, C5AR1, CCNG2, CD200R1L, CD244, CD247, CD3D, CD3G, CHI3L1, CHST2, CNP, CRLF3, CRTAM, CXCR1, DAPP1, EMILIN2, EOMES, EPB41L1, ESYT1, ETV5, EZR, FAS, FNBP1, FSCN1, FUT8, GLIPR2, GSTP1, HECTD2, IFIT3, ITGAD, ITPR3, LAMP3, LCK, LCP2, LFNG, LRRC8C, LY9, MACF1, MYO9B, NBEA, NCALD, NIN, NLRC3, NLRC5, NR4A1, PDLIM3, PELI1, PHACTR1, PHOSPHO1, PLD3, POU2AF1, PPBP, PPP1R16B, PRDX1, PRKAR2B, PRKCB, PRR5L, PSTPIP2, PTK2B, PTPRC, PTPRE, RAB29, RACGAP1, RASGRP1, RASGRP4, RFLNB, RGS9, RHOH, RIN3, RINL, RPS6KA5, RSBN1L, S100A12, S100A9, SAMHD1, SELPLG, SERPINE2, SIGLEC10, SLA2, SLC1A5, SLC7A6, SNN, SNX20, SPHK1, ST6GALNAC4, STING1, SYT11, SYTL3, TARP, TBC1D1, TBC1D2B, TG, TGM3, TIFA, TMEM100, TNFRSF9, TOX2, TRAF5, TRAT1, TRIM36, TUBB1, VAMP1, WDR1, WIPF1, ZAP70, ZBTB1
